Gene lists read by software from the paper's tables and supplementary files (Rummagene). Names were converted to human gene symbols, whatever the organism studied; row order is not kept.

Genes (10): METTL21A, GATA3, MAEL, PRDM14, EOMES, NCOA6, PRDM6, WT1, AUTS2, PRDM12
Column: 11060_2023_Article_4304.nxml--DMS-linked_gene
Caption: TRDMT**1**  Functional annotation results of methylation-relevant DMS-linked genes between C-NIC and D-NIC cellsEOMESEOMESHEMK1MGMTMAELNCOA6PRDM14PRDM6METTL21AMGMTPRDM14GATA3METTL21AWT1AUTS2PRDM12HEMK1METTL21A

Genes (1169): CMPK2, BOK, HNF1B, QTMAN, SREBF1, SMOC2, CFAP90, GFRA2, HOXC6, PLAAT5, FGF18, EVX1, SAR1A, PRDM12, VSTM2B, NKX3-2, ESAM, SATB1, GAS7, DRD2, BFSP1, FAHD2B, HBA1, NRARP, FANCE, RNF40, SLC2A14, PTP4A3, HEMK1, TRIM7, IGSF3, ZNF543, WNT9A, LRRC4, FGF3, LIPE, ITPKB, JPH4, C6orf132, OR8S1, KCNQ2, EPB41, NUTF2, FHIT, TNS3, NRXN2, TEPSIN, B3GNT9, THAP11, ZNF777, PRR7, NFIC, GPR137, TBX21, TMEM275, RASL10A, SRA1, RHBDD1, TM6SF1, ARMH4, ANKEF1, HDAC10, PNMA8B, SLC35F4, SEPTIN5, LRRC14, KIFC2, LGALS7B, TMEM171, PLD5, GDF6, NAAA, EML2, LMO2, PPP1R1B, CD7, DIPK1B, CPEB1, TMEM60, GRID1, MROH1, DYSF, KLHDC8A, NCOR2, UCP1, FOXD4L6, CADM3, MYRIP, RNF32, MSANTD2, ACTN2, DNAJB6, KCNK12, DOC2B, B3GALT6, NSG1, TMEM74B, ARFGEF3, MYZAP, SFRP5, RSAD2, TMEM130, FAM221A, GCLM, LLGL2, RUNX3, MNX1, ERBB2, RUVBL2, KCNN2, SULT4A1, CAMK2B, NOMO3, CPNE7, ASPG, CDYL, LRRC3, CCDC9, RIMS1, KNDC1, LTBP4, KCNK4, ACAP1, EIF4EBP3, OXTR, ZNF653, FNDC10, IRX4, TRIM72, SSTR1, GLT1D1, GIPC2, DNAJC6, LY6H, MRPL55, PPP1R9A, SOX7, RTN4RL1, ADORA1, LEMD1, RSPO1, HOXB6, SERPINB10, PUF60, NFE2L3, SHE, TNNI1, C20orf204, DCK, OLFM2, LRRC24, HAUS5, SIGIRR, PRDM14, DBN1, CLIP4, MYOZ3, HOXD8, C8orf82, SZT2, C4orf50, GALNT2, ENTPD4, THSD7B, ACOX3, SDK2, FTMT, LINGO1, HBQ1, ZIC2, TMEM185B, SDC3, SMAP1, ST8SIA2, EFCC1, ABRAXAS1, MGAT1, ALLC, TP73, VASH1, TLE5, FAM110C, RASD2, MARCHF11, SIX3, SLC38A12, PYDC1, HHEX, CDH23, SERGEF, SYCP2L, FOXA2, C11orf87, AP4M1, SLC2A5, SORCS2, SRRM3, HEATR4, EGR3, MYO1D, SERP2, SLC25A33, ZSWIM6, SLC5A10, BHLHE23, AGRN, GAS2, SLCO4A1, FGFR3, AMH, SERPINB1, EFNA2, AGAP1, GLIS1, MNMIP1, CCDC92B, EFCAB10, PTH2R, SLC47A1, CRMP1, ATP6V1C2, CHSY3, NME1, PTF1A, BRAP, TMEM176B, ROR2, ASCL2, C17orf100, LMX1A, ADRA2A, GLI2, FLT4, FOXH1, TUBGCP2, TMPRSS2, YBX2, SLC24A3, CPLX2, LIMD2, CRACD, FGR, PTPMT1, LRRC73, METTL21A, SECTM1, RTBDN, KLF2, P4HA2, FANK1, GRM4, THBD, TRIM36, NGEF, NEUROG3, AHNAK2, MOB1B, CACNA1H, SPRED2, PNMA8A, EXD3, EBF3, WNT10A, NPY2R, GCNT4, PRKCD, ZNF629, FKBP1B, PDE10A, GALR2, SLC43A1, LAD1, INSM1, CSRP1, WNT11, DSCAML1, IRX6, POFUT2, GATA5, PIGU, PPIB, SP6, FBLIM1, PWWP2B, FBLN2, ZSCAN5C, ZSCAN5A, CNR2, GPX3, SACK1G, OTX1, NPTX1, FRMD4B, TLX3, PLSCR1, HSP90AA1, DOC2A, CTSZ, ITGB2, TDRD10, WNT9B, CEPT1, SOX12, SLC16A6, CPNE5, EHBP1, SAXO5, MEGF11, SNX16, GATA6, LEF1, CBX8, RGS7BP, BTBD18, APBB1, TANK, PHACTR1, DACT2, SYT6, PCOLCE2, ELMO1, BCR, IQSEC1, ZNRF3, IRF2BP2, AMZ1, PIGX, FBLN1, BNC2, TMEM132B, GPR137B, TFAP2C, DRAM2, GPSM1, PYROXD1, TMEM61, NPNT, PITPNC1, DDX31, CDK5R1, ANXA2, ZNF606, MGMT, WNT16, MCOLN1, TLE7, LSM7, ANKRD27, SLC25A39, RSF1, TMEM59L, ZIC5, ONECUT3, PHPT1, CENPT, LRP5, PRR15L, NETO2, ENTREP2, MAF, CCDC85A, CACNG7, FAM174C, B3GALNT1, NUCLEOLIN, CEMIP2, NDUFAF8, PTPN5, SCARF1, HOXA9, LRFN1, KBTBD12, ZACN, MGLL, TBXT, CLDN5, CA7, DOCK9, PHAF1, CCDC81, PAX1, SPMIP1, B3GAT1, GPX4, ANKRD18A, ZNF580, DLX3, HNF4G, MFSD2B, TSPAN4, IGDCC3, BHLHE22, ZDHHC4, MYLIP, CHFR, CIRBP, PBLD, TTC22, GBX2, GADD45G, PGBD5, PROM1, ANO9, YIF1B, GSE1, LHX4, RBMXL2, GLB1L3, RAI1, ATXN7L2, FKBP5, FAM78A, GPR156, FN3K, NODAL, METTL24, EXOC8, HOXB7, TBL3, SP8, KCNJ12, COX19, HEXIM1, KISS1R, SHANK3, C1orf35, MMP21, FGF14, MSH2, LHB, CERS2, PENK, AJM1, GPX7, FOXP2, CD1D, CHD3, INKA2, TMEM229A, MAL, TMEM200B, PDE9A, MYO5C, ITGB1BP1, PRSS16, RYR2, OLIG1, JAK1, CCDC106, AP1S1, VDR, CDC25B, INHBB, GCGR, BEGAIN, PITPNM1, NRN1, SUSD4, MTSS1, SSBP4, TMEM179, UBE2D1, NR2E1, HRH2, OGA, ADGRA2, SLC27A4, DBNDD2, FRRS1L, CNNM3, EXO5, PRR20D, ALS2CL, LHX3, FIBCD1, PLK5, FAM246A, ZNF613, NAE1, CRLF1, CNNM4, SATB2, FRG2, TEC, MRPL54, CHST2, KCNK6, POLR1C, CELF6, HOOK2, RET, PEAK3, STC2, SOX18, PNPO, PTEN, MRFAP1, POP5, FAM149A, STAT5B, HOXB3, JPH3, KCNQ3, UNCX, ST3GAL3, KCNH4, EPHA1, TRIL, SND1, FNDC1, ICAM2, CERS3, CACNG8, ALKAL1, AGMAT, CHD9, ECEL1, MEI1, HIC1, COL13A1, CERS1, GREM2, ADCYAP1, ETV2, CFAP46, CDX2, SF3A2, OTOG, RNF151, EPHB1, E2F2, FEZF1, AHCY, EGLN3, DRD1, AK2, PEX11G, CHAF1A, ICAM1, CAV3, FAM217B, NR1H2, HS3ST2, ARF1, KCNK2, NKX6-2, FGFR2, AMN, SLC12A8, THRAP3, DUOXA2, IGSF21, FFAR4, SIX2, FRAS1, NTN3, TJAP1, PTPRA, DEGS1, RPL39L, SDAD1, MYO1C, MAFB, JSRP1, NHSL1, CLBA1, AK5, ACAD10, NAV1, STRADA, PPP1R2B, LRRN2, AAMDC, PPP4C, ELAVL3, VWCE, SEMA6D, ADAMTS18, CALR3, FOXD4L1, RILP, FAM120B, ADAMTS20, CHRNA4, TCERG1L, SNAPC2, DCBLD1, ISYNA1, THEM4, MAEL, PACRG, EOGT, HCRT, C8orf76, UTS2R, GJC1, WDCP, NECTIN1, CCSER1, MAGI2, RGS9BP, CNTNAP2, GCHFR, NANOS3, TMEM98, PCLO, CCDC146, HAND1, KCNB2, R3HDM4, PIGZ, SRP68, INTS12, TMEM95, TBC1D24, TBX20, MFGE8, ICAM4, SHANK2, FBXL16, STK40, KATNAL2, SHH, PLEKHG3, FZD9, PBX3, ACE, AKT2, GRM7, DCDC2C, ELAVL2, PGAP3, PRR20E, PRR29, KIAA0232, RGS6, RAD9A, CDC45, HYI, KIF26A, GNG4, PRR5, ERG, ESPN, SSTR2, CD58, TGFBR3L, SNX22, APBA3, PTPRM, CDH4, ADAMTS7, TMEM178B, PAH, PLOD3, SLC7A10, CPSF3, PRKD2, ARPC1B, PRR18, PNOC, TGFBRAP1, IGF2BP1, EVC2, IGF2BP3, SERINC2, THEM6, ST8SIA6, RELA, CARMIL2, EBF4, NOL4L, MCM7, PRKCG, RASSF2, COL27A1, USH1C, ARHGEF35, GRAMD1C, GFRA4, ASAP1, TLL1, GCOM1, PROK2, EPB41L4B, FXYD2, GFI1, GRIK3, C11orf96, KIF1A, DLL1, RRAD, LDHA, CORO1A, ZNF394, RABGAP1L, SIPA1L3, HAPLN3, NMD3, NHSL3, VWA3B, ADAP1, KCND2, ICAM5, PPP2R5C, AHRR, SPOCK2, HES3, SLC8A2, GDF7, SOX1, DNAJC17, ZC3HAV1L, TMEM176A, CTSD, C10orf53, GRIN2C, PXDC1, KCNA5, GATA4, ATAD5, GPR160, WRAP73, MED31, TMEM151A, ZNF467, PTGDS, OSTM1, MORF4L1, ABTB3, ARSG, APC2, RPSA, CNFN, NRG2, AQP12B, MMRN2, SYPL2, RASA4, SP9, CBLN4, EOMES, SPPL2B, KCNH2, COLEC12, KLHDC7B, ISM1, ARID5A, LMX1B, MOGAT3, RABL6, CHRDL2, EMILIN3, EVX2, ARHGAP23, BOP1, CPM, TAFA5, NKX2-2, GFRA1, ARRB2, ADAM8, TENM3, CILP2, RPS24, GRIA4, SNX10, ADAMTS19, LRP2, MMP9, AHDC1, ERBB3, TEAD4, TP53INP2, CUEDC1, FRZB, NCOA6, CFAP92, PLEKHA5, NPM3, PPP1R13L, SYT9, PAX2, INTS15, TCEA2, TMEM215, WDR24, DAB1, SYCP2, CTNND2, CDK5R2, SH3RF3, PDGFA, NRBP2, GDF1, ITGA11, CACNA1D, C14orf39, GJA4, PPIE, CCZ1B, NAT16, BTNL9, RIPOR1, PURG, FSTL4, ELFN1, KLLN, CELF5, C3orf18, PATZ1, PGR, CPLX1, NT5C2, TNFAIP2, MIXL1, RPL22, PRKN, CCNP, ACTRT3, LY6K, TBCD, PABPC4L, TIAM2, PAK1, KIT, CCK, HRH3, CYP4X1, VSX2, KCNG1, JAKMIP3, ZSCAN5B, NLRP6, SLC52A2, TPH1, GNAS, EPPK1, ISL1, GRID2IP, KCTD11, ADAMTSL5, HS6ST1, ZNF98, WT1, PRKAG2, SMIM12, FOSL1, NPPC, RIOX1, SH3GL1, ATF5, POU2F2, RNF227, KIAA1671, BARX1, PCSK6, UAP1L1, CHPF2, AIM2, CCDC124, GDNF, EN2, BARHL1, TBC1D16, ERRFI1, SHISAL2B, GATA3, ESRRG, COX6B1, PRICKLE2, TPO, DHX32, FLRT2, PHYHIPL, CDK18, ARHGAP39, KCNC3, DUOX2, SLC25A48, MGA, CNGA3, HPCAL4, PNPLA6, POGLUT3, KCNJ4, ACTG1, ADGRB1, RAP1GAP2, CBX4, PTPRN2, RAB37, CBX7, PALD1, ISL2, GCM2, ECRG4, STK32B, HIC2, SNCB, XKR5, HOXB5, COL1A1, NDUFS3, CDC37, ZBTB46, LOXL2, PEX16, SBNO2, GPR157, PTCHD4, SLC30A2, MMP17, CHLSN, TFDP2, CBFA2T3, CUX2, LCNL1, TPBGL, TRADD, DUSP5, PDX1, GATM, HAPSTR1, SEMA6B, ILDR2, MARCHF3, MCIDAS, OPA3, CES4A, MINAR1, SDR16C5, DMRTA2, PSMF1, IER5, SLC6A17, P2RY2, STAT5A, SOX8, CNPY1, TSNARE1, ARAP1, HDGFL2, ARMC5, CDK14, CBLN1, ELOA2, CCNO, PRRT4, RPTOR, SLC17A7, ADAMTS8, PPP1R16A, RASGEF1A, SDF4, CACNA2D3, GAS2L1, IL1RAP, CHMP6, HSPA12B, OCA2, MTMR7, CCDC40, SYCE3, ACVR1B, FAH, ICA1, PODXL, JMJD8, MROH6, IGF2, DSC3, GHDC, P2RX2, CPAMD8, HECW1, HOXA10, ZNF454, TP53TG5, WSCD2, BLACAT1, MAP2K7, NKX1-1, ADAMTS14, IMPACT, KCNA3, CDK2AP2, STEAP2, MTRR, POMC, SORCS3, PLXNA4, HOXC9, TYSND1, RNF207, NUTF2P4, KLRG2, PLEKHG5, YJEFN3, OAZ1, RASL11A, CBX3, DSP, FAR2, STUB1, ESRP1, RPL10A, HNRNPA2B1, ZC3H6, C1QL3, FGF8, ZBBX, CEP19, PAQR5, ADAM11, IRX5, CTBP2, SLC38A9, ARTN, SLC15A1, KCNQ1, LHX6, LRP10, TSEN54, FOXO1, CXCL17, BHLHA9, TBC1D28, PDE4A, SEC23B, RALYL, LARGE2, GRIN2D, DSTN, STARD10, DPF1, BACH2, FEM1B, SCRT1, GP1BB, MCRIP1, NME2, PRDM6, DLGAP3, RBFOX3, ADGRG6, C11orf65, GFY, F2RL3, DPYSL5, ACD, SPRTN, KCNK9, DAPK1, LMF1, MTFMT, ANXA3, DLGAP1, RAMP2, MAST1, EGR2, KCP, LACTBL1, ABR, NOS2, TMEM163, TMIE, FAM43B, LEFTY2, PPP1R27, H1-10, ZNF26, NTNG2, SLC16A12, PSMD11, NEBL, DNAJC16, FZD6, PRKCZ, UPF1, VGF, MIA3, TBC1D5, TTYH1, RSPO4, NPFFR2, CNN2, EPB41L3, PPP1R3D, PRKAR1B, KDR, POLR3A, PLEKHA7, FGF4, PHACTR3, NR2F2, C19orf44, SOX17, RBM42, MAPK12, ZNF581, CTNND1, ZDHHC23, SCX, ADIRF, SPATA16, MAP3K3, RHBG, GNA13, NIPAL2, CGB3, ACBD4, KNCN, RAC1, CA12, ASS1, ZNF710, ZNF789, EBF2, DPP6, RCSD1, EVC, ST8SIA5, CLEC18A, CD24, ACTB, FERMT1, ALOX15, LY75, HAND2, NOTUM, DGKD, IFNLR1, DPYSL4, KLF15, CADPS2, MCAM, INPP5A, WRN, GBX1, TLX1, SOST, CELF1, CELF4, SIX6, BARX2, HVCN1, GABBR2, ESR1, C1QL2, YIPF3, ATP6V1F, FGF22, ELF2, LHX2, SBK1, CRABP1, ERCC1, AUTS2, ANXA2R, TUBB8, INA, PHTF2, VSIR, KIF21B, CALN1, ARL4C, GPR4, PKP1
Column: 11060_2023_4304_MOESM1_ESM.xlsx-S1-Unnamed_4; 11060_2023_4304_MOESM1_ESM.xlsx-S1-Unnamed_23
Caption: Supplementary file1 (XLSX 2120 kb)

Genes (1175): CUX2, WRN, TM6SF1, GAS7, KIFC2, TRADD, DIPK1B, VASH1, CHPF2, PRR20E, JMJD8, INHBB, FOXD4L6, PHACTR1, MYO5C, DRAM2, LHX3, TMEM185B, SERP2, MMP9, HS3ST2, TLE5, LACTBL1, CCSER1, GALNT2, CPSF3, ADAMTS18, OXTR, FERMT1, COX6B1, B3GAT1, GNG4, ICAM2, FANK1, SIX2, EPHB1, FANCE, NGEF, SDC3, PPP2R5C, ERBB3, AP4M1, CHLSN, VSIR, MAFB, PRSS16, SLC43A1, SOX12, LOC124902392, ZNF606, TNS3, PRR5, C17orf100, PGR, FNDC1, EBF2, DRD2, OAZ1, GPR4, ZDHHC23, FRMD4B, ERBB2, BEGAIN, ELMO1, TMEM60, GP1BB, IRX4, NR1H2, FOXH1, PTCHD4, FAM174C, DRD1, PRR20D, CELF1, DLGAP3, NLRP6, ALKAL1, ARHGAP39, OCA2, TDRD10, KCNN2, ZNF653, ICAM1, SP6, INSM1, ABR, B3GALNT1, CNGA3, ARSG, SOX8, SBNO2, MARCHF11, SYCP2L, KCNA5, CCDC81, FAH, IGSF3, ANKEF1, FEZF1, HOXA9, KCNK9, TBC1D16, LY75, SLC12A8, SCRT1, ATF5, FRRS1L, PLXNA4, C19orf44, SAXO3, FGF8, AMH, GPR157, C6orf132, KCNA3, ZBTB46, CCNP, POU2F2, LRP5, SMAP1, PEAK3, E2F2, LHX2, EGR2, ECEL1, TBX21, RIOX1, ADAMTS14, GPR160, EOMES, MAPK12, PLEKHA5, ADAMTSL5, FGF18, ZNF580, P2RX2, RPSA, TNNI1, C11orf96, NRN1, YIF1B, TLX1, CLBA1, PIGZ, CPNE5, ABTB3, KLLN, SLCO4A1, POGLUT3, TGFBRAP1, SORCS3, NKX1-1, SLC16A12, GCNT4, SMIM47, CNNM3, ZBBX, RHBDD1, ATXN7L2, GCOM1, C1orf35, PBX3, TCERG1L, CTNND1, CHMP6, ADORA1, MGAT1, NDUFS3, KCNQ1, STARD10, C11orf65, HOXB6, NETO2, TBC1D5, STK32B, FTMT, AK5, TMEM229A, DUOXA2, POFUT2, TRIM7, DMRTA2, PROM1, CACNG7, ADCYAP1, KDR, CLDN5, ASS1, EXD3, SIPA1L3, ADAMTS19, ADAM11, SLC35F4, LEF1, ACVR1B, SEPTIN5, GHDC, LRRC4, LMF1, MTSS1, PLD5, MYRIP, ONECUT3, QTMAN, DOC2B, PACRG, TMEM179, NPTX1, ACAD10, HOXB7, PITPNM1, CCK, SYCE3, BOP1, CELF4, DLX3, DGKD, PURG, SH3GL1, CCDC40, H1-10, SREBF1, RASD2, PNOC, PPP1R2B, ST8SIA5, TMEM171, TMEM98, DNAJC6, GDNF, PCSK6, GADD45G, EBF4, STK40, NFE2L3, DACT2, SLC25A39, PTF1A, KLF2, TMEM95, HOXC9, ITGB2, WRAP73, LY6K, SEMA6D, VSTM2B, RSAD2, NTN3, TBXT, GAS2L1, PAX2, SLC15A1, RBM42, RPS24, OTX1, WNT9B, PPIB, CIRBP, HOOK2, STEAP2, CRACD, FGF14, SAXO5, SOX18, HHEX, GJC1, PYROXD1, EML2, ZSWIM6, IL1RAP, SHE, YBX2, EIF4EBP3, KIF26A, ISL1, RASA4, FZD9, NAV1, HIC1, MORF4L1, BHLHE23, ADAM8, CDK18, PSMF1, THEM6, DSTN, STRADA, IFNLR1, PRDM6, ARHGEF35, PPP1R27, CDH23, ELF2, SSTR1, EVC2, FGFR3, GRIN2D, CEPT1, F2RL3, SEMA6B, ALOX15, PKP1, GALR2, RPL10A, MTRR, PRDM12, SZT2, FAM78A, CTNND2, GATA6, NHSL3, GREM2, USH1C, LEMD1, SLC17A7, UTS2R, CA7, RAC1, CDH4, MYZAP, BCR, HVCN1, RGS7BP, TP73, GSE1, RAI1, CD24, SLC27A4, TSNARE1, SPMIP1, RTN4RL1, NAE1, PGAP3, MCIDAS, MRPL55, TSEN54, HAND1, KIF21B, SMOC2, NDUFAF8, TEAD4, FSTL4, STAT5A, ELAVL2, GATM, PHPT1, TLL1, CAV3, CACNA1H, RPL22, RASL10A, TSPAN4, OR8S1, LMX1B, ESPN, TMEM130, SACK1G, GATA4, PODXL, ACOX3, DBN1, FOXP2, GRIN2C, C14orf39, AUTS2, HS6ST1, CDC45, TUBB8, MSH2, NFIC, EVX1, HAPLN3, ASPG, FGF4, CPM, RIPOR1, WNT16, PRKN, CCDC124, CERS3, WDCP, NMD3, FOSL1, KCP, LTBP4, SLC2A14, KCNK6, DHX32, FLRT2, ELFN1, MGA, ENTREP2, PRR15L, KCNB2, HDGFL2, GFY, FAM221A, RAMP2, ADIRF, PHACTR3, SLC47A1, C8orf76, PWWP2B, SUSD4, ICAM4, GPR137B, GPSM1, ACTN2, DCK, LY6H, ENTPD4, SLC7A10, ERG, KCND2, SECTM1, SPRED2, TFDP2, TBL3, EN2, PLEKHA7, ITGA11, THSD7B, COL1A1, SLC2A5, GPX3, CFAP92, SBK1, EGR3, NSG1, RPTOR, ASCL2, ZNF98, AHCY, ACTRT3, SYT9, ACTG1, KCNC3, SERPINB1, PTGDS, IER5, CSRP1, NODAL, VWCE, RBMXL2, BHLHA9, CUEDC1, SND1, SRRM3, GATA5, TPH1, THBD, PYDC1, MTFMT, NOTUM, FKBP5, CPEB1, PAQR5, JSRP1, GCM2, EPHA1, FOXA2, ILDR2, ZNF543, TMEM176A, CRABP1, RGS9BP, PIGX, OGA, ZNF26, KIAA0232, KCNK2, HNF4G, INPP5A, CNPY1, B3GNT9, PPP4C, TANK, EPB41L3, DPP6, TRIM36, NPNT, CTSZ, HYI, GLB1L3, MSANTD2, ARF1, IRF2BP2, PRKAG2, P2RY2, CELF6, SLC52A2, NME1, GRID2IP, TYSND1, SIX6, FAM217B, CNN2, EHBP1, NIPAL2, SPATA16, METTL21A, DOCK9, SSTR2, ADAMTS8, SNX10, LHB, OLIG1, ZNRF3, TBX20, COL13A1, EPB41L4B, MAF, SOX7, NRXN2, NPPC, KATNAL2, INTS15, NT5C2, PEX11G, PNMA8B, CBFA2T3, C1QL2, ARFGEF3, SOST, P4HA2, CFAP46, ALLC, LRP10, NOL4L, CPAMD8, BARX1, TENM3, GLI2, HECW1, C1QL3, NOS2, ALS2CL, C8orf90, FFAR4, RYR2, OTOG, ISYNA1, MCRIP1, FGF22, SULT4A1, ZACN, PRKD2, AK2, KLRG2, FBXL16, CDX2, FEM1B, ESRP1, CHST2, ITGB1BP1, ARTN, SFRP5, POMC, MGLL, SERINC2, LINGO1, CBLN1, JPH3, SLC16A6, BLACAT1, PUF60, FXYD2, ANKRD27, ZNF777, SP9, WSCD2, UPF1, GRIK3, JAK1, PROK2, TMEM275, STAT5B, MMP21, PRKCD, NPY2R, NCOR2, FHIT, FOXO1, SHANK2, DYSF, ZSCAN5A, ARMC5, SLC38A12, POP5, SYCP2, GDF7, APBA3, ZNF581, CACNA1D, COL27A1, PNPLA6, TP53INP2, FGFR2, MOGAT3, MAP3K3, RELA, VWA3B, ZIC5, ZSCAN5C, TJAP1, LIPE, GDF1, HOXA10, KCNH4, GRM7, YJEFN3, SMIM12, EVX2, SERGEF, BARHL1, CDC37, EPB41, ZNF467, C1orf202, KIF1A, PTPRN2, PDGFA, PTPMT1, CTSD, TFAP2C, PBLD, MYO1D, ADAP1, CCDC9, BRAP, TMEM178B, ESRRG, LGALS7B, PHAF1, PLAAT5, HNF1B, EVC, PRKAR1B, HES3, PALD1, SPPL2B, ZNF629, PDE10A, PAH, TMPRSS2, PRRT4, RILP, ZNF394, ZDHHC4, HEATR4, ISM1, SDR16C5, CHD9, RBFOX3, SF3A2, TPBGL, YIPF3, ACD, CLIP4, FGF3, PCOLCE2, C4orf50, PDE9A, SOX1, KCNQ3, RNF32, KIAA1671, MRPL54, RGS6, PITPNC1, SPRTN, GIPC2, PTH2R, FN3K, PPIE, LRRC24, GNA13, RSPO1, BARX2, PXDC1, GBX1, FNDC10, ACE, MEI1, ZNF789, DPF1, HAPSTR1, PTPN5, PPP1R1B, SAR1A, CRLF1, NCOA6, COX19, HRH3, TBCD, PDE4A, EGLN3, GCLM, RASL11A, CCDC92B, EFCAB10, TMEM215, GPX7, PPP1R16A, PATZ1, STC2, MIA3, B3GALT6, ACBD4, ADGRG6, LOC122319436, RSF1, CHRNA4, ESAM, CHFR, HAND2, NAAA, LIMD2, DCDC2C, ERRFI1, SDF4, GLIS1, SLC25A48, STUB1, ZNF454, CNTNAP2, LRP2, CDYL, EFCC1, ANO9, RAD9A, ISL2, RHBG, KLF15, SRP68, MFSD2B, CDK5R1, AMN, MINAR1, FAM43B, TRIM72, NTNG2, EBF3, LHX6, CHAF1A, SP8, ANXA3, SLC6A17, CGB3, R3HDM4, GRID1, NPM3, KBTBD12, TMEM200B, IGDCC3, PHYHIPL, OLFM2, NEBL, INTS12, TP53TG5, RRAD, CDC25B, HEXIM1, CCDC106, HSPA12B, SSBP4, HPCAL4, ZC3H6, EXOC8, MAL, SHANK3, GFI1, ABRAXAS1, RABGAP1L, MNMIP1, MGMT, SATB1, NR2E1, NUTF2, ELOA2, SRA1, ST8SIA2, GDF6, GPX4, LOXL2, RABL6, BOK, AKT2, HOXC6, FZD6, PLEKHG5, CFAP90, IRX5, CENPT, LDHA, NKX6-2, AGMAT, FAR2, ANXA2, PTP4A3, CMPK2, ACTB, IMPACT, AHDC1, SNX22, EXO5, SNCB, HRH2, CBX7, OSTM1, CEMIP2, RNF227, PTPRM, HCRT, RTBDN, LSM7, ROR2, MCOLN1, KCTD11, TMEM163, FBLN1, SYT6, CBX3, AHNAK2, PLSCR1, SH3RF3, HDAC10, TMEM59L, PTEN, GFRA4, SIGIRR, CD1D, NRARP, VDR, DNAJB6, FAM110C, ADGRB1, GRIA4, KCNG1, BACH2, DNAJC16, CD7, CNFN, MAGI2, PNPO, CARMIL2, FRAS1, THEM4, APC2, MARCHF3, CNNM4, NKX3-2, CDK14, ZIC2, RUVBL2, CCNO, HNRNPA2B1, MYO1C, TMEM61, CBX4, HSP90AA1, RASSF2, FGR, EFNA2, CRMP1, TEPSIN, C11orf87, TMEM151A, NPFFR2, GABBR2, CORO1A, PIGU, MCM7, GPR156, DOC2A, DSP, COLEC12, FOXD4L1, JPH4, NAT16, EOGT, ARAP1, CBLN4, CD58, CLEC18A, CHRDL2, SDAD1, BTNL9, NUTF2P4, GJA4, SORCS2, JAKMIP3, MFGE8, ASAP1, RNF151, CERS2, IQSEC1, UCP1, RALYL, CALR3, NME2, KCNQ2, RAP1GAP2, C8orf82, WDR24, GAS2, RNF40, CDK2AP2, DUSP5, METTL24, MAEL, PRR7, LMX1A, SERPINB10, FBLN2, GRAMD1C, HAUS5, GBX2, GCGR, LRRC14, ATP6V1F, MNX1, APBB1, UAP1L1, MROH6, AAMDC, UNCX, SCARF1, THAP11, TLE7, VGF, PRKCZ, ST3GAL3, RET, WT1, WNT10A, TMIE, TNFAIP2, GFRA2, SLC30A2, OPA3, KCNJ4, ANKRD18A, SIX3, LRRC3, ESR1, PNMA8A, UBE2D1, CADM3, ECRG4, CERS1, MCAM, NUCLEOLIN, MYOZ3, CPLX1, SNAPC2, PPP1R3D, KLHDC7B, PHTF2, MAP2K7, GLT1D1, POLR1C, THRAP3, TAFA5, CDK5R2, ADAMTS20, MMP17, IGSF21, KCNJ12, AQP12B, SATB2, DPYSL5, TUBGCP2, CBX8, TMEM176B, LARGE2, ACAP1, ZC3HAV1L, SCX, SLC25A33, TMEM74B, DAPK1, ATP6V1C2, CPLX2, GNAS, WNT9A, ANXA2R, PEX16, RPL39L, AMZ1, HOXD8, ZSCAN5B, TBC1D24, LMO2, ARHGAP23, NKX2-2, FLT4, PTPRA, AIM2, TCEA2, RAB37, RCSD1, DLL1, CNR2, MTMR7, ETV2, ELAVL3, CPNE7, CES4A, CCZ1B, CA12, BHLHE22, GCHFR, ADRA2A, TPO, GRM4, XKR5, CCDC85A, DBNDD2, FRZB, FKBP1B, MIXL1, C3orf18, DPYSL4, LRRC73, CAMK2B, TBC1D28, PAK1, SDK2, NRG2, TGFBR3L, DCBLD1, DSCAML1, TRIL, CALN1, NRBP2, PSMD11, LHX4, SYPL2, MAST1, DSC3, PLK5, AJM1, TLX3, TTC22, GATA3, CXCL17, FRG2, FAM149A, AGRN, IGF2BP1, TMEM132B, DNAJC17, LAD1, LCNL1, LEFTY2, NANOS3, NR2F2, CELF5, NEUROG3, KISS1R, ARRB2, PLEKHG3, PAX1, NOMO3, KLHDC8A, IGF2, PENK, ARL4C, BTBD18, ATAD5, HEMK1, VSX2, CACNG8, GPR137, HBQ1, ZNF613, KCNK4, FAHD2B, PPP1R13L, MYLIP, SLC5A10, AP1S1, NHSL1, HIC2, PRKCG, ST8SIA6, ITPKB, SLC8A2, HBA1, WNT11, SHH, RNF207, RSPO4, MEGF11, PRR18, SLC24A3, EPPK1, CTBP2, IGF2BP3, ARMH4, SHISAL2B, ICA1, MROH1, LRFN1, SLC38A9, RUNX3, KNCN, CYP4X1, AGAP1, RIMS1, ARID5A, GFRA1, ZNF710, SPOCK2, CADPS2, KCNK12, DEGS1, DDX31, INA, PRR29, BNC2, ERCC1, SEC23B, PGBD5, FIBCD1, DUOX2, KNDC1, IRX6, FAM246A, PCLO, EMILIN3, HOXB5, DAB1, PPP1R9A, C10orf53, TIAM2, ICAM5, MOB1B, C20orf204, HOXB3, ARPC1B, SNX16, POLR3A, FAM120B, LLGL2, AHRR, CILP2, CCDC146, MRFAP1, DLGAP1, ADGRA2, PLOD3, SOX17, ADAMTS7, RASGEF1A, INKA2, KCNH2, MED31, PRDM14, PDX1, LRRN2, TEC, TTYH1, NECTIN1, PABPC4L, CACNA2D3, CHD3, MMRN2, FBLIM1, CHSY3, CEP19, PRICKLE2, KIT, BFSP1
Column: 11060_2023_4304_MOESM1_ESM.xlsx-S1-Unnamed_5
Caption: Supplementary file1 (XLSX 2120 kb)

Paper: PMC10232647
